Paper: PMC7293265
Source: Rummagene, which extracts columns of genes from supplementary tables. Genes are given as human symbols even where the study used another organism, and not in the table's order.

Column: 41392_2020_Article_198.nxml--Enzyme
Caption: such as glutamylation, acetylation, sumoylation and ubiquitination, have been observed in unstimulated cells (Table **1**)  Post-translational modifications of cGAS and STINGTRIM56RNF185N.D.USP14AKTTTLL6CCP6TTLL4CCP5HDAC3TRIM38SENP2RNF26AMFRUSP13USP21TRIM32MUL1TRIM30αRNF5USP20CYLDEIF3S5SRCTBK1ULK1PTPN1/2PPM1ADHHC
Genes (25): AGBL4, AGBL5, AKT1, AMFR, CYLD, EIF3F, HDAC3, MUL1, PPM1A, RNF185, RNF26, RNF5, SENP2, SRC, TBK1, TRIM32, TRIM38, TRIM56, TTLL4, TTLL6, ULK1, USP13, USP14, USP20, USP21
